Paper: PMC8447594
Gene lists read by software from the paper's tables and supplementary files (Rummagene). Names were converted to human gene symbols, whatever the organism studied; row order is not kept.

Column: 12872_2021_2246_MOESM6_ESM.xlsx-Sheet1-Transcription_Factors
Caption: TFs were downregulated, shown as blue dots in Fig. 2b. Thirteen TFs (Additional file **6**)  Additional file 6: Table S3 TFRE results. Significantly different transcription factors between group 2 and group 1 met the selection criteria of both P value <0.05 and fold change >2
Genes (13): ATF3, ELF2, HMG20B, MGA, NFATC1, NFATC2, NFE2L1, NFKB2, PDS5B, RELA, RFX5, STAT6, XBP1

Column: 12872_2021_2246_MOESM4_ESM.xlsx-Sheet1-Transcription_Factors; 12872_2021_2246_MOESM8_ESM.xlsx-significant_TF-Gene
Caption: with a t-test P value < 0.05 between group 1 and the control group, 3**4**  Additional file 4: Table S1 TFRE results. Significantly different transcription factors among the control group, group 1, and group 2
Genes (51): AEBP1, AHR, ALX1, ARID1A, ATF3, ATF7, CBFB, E2F4, ELF2, ELK3, FLI1, FOSL1, FOXF1, FOXO1, FOXP1, GATA6, HMG20B, HMGB1, HMGB2, HMGB3, HOXA5, HOXA9, HOXB4, HOXD8, JUN, JUNB, MAFF, MAFG, MAX, MGA, NFAT5, NFATC1, NFATC2, NFE2L1, NFKB2, NOC3L, NR2F1, PBX2, PDS5B, RARB, RBPJ, RELA, RFX5, STAT1, STAT6, TCF7L2, TFDP1, TOX2, TTF1, UBTF, XBP1

Column: 12872_2021_2246_MOESM5_ESM.xlsx-Sheet1-Transcription_Factors
Caption: As shown in the volcano plots (Fig. 2b–d), 34 TFs (Additional file **5**)  Additional file 5: Table S2 TFRE results. Significantly different transcription factors between group 1 and the control group met the selection criteria of both a P value <0.05 and a fold change >2
Genes (34): ALX1, ATF3, ATF7, CBFB, E2F4, ELK3, FLI1, FOSL1, FOXF1, FOXO1, FOXP1, GATA6, HMGB1, HMGB2, HMGB3, HOXA5, HOXA9, HOXB4, MAFF, MAFG, NFE2L1, NFKB2, NR2F1, RARB, RBPJ, RELA, RFX5, STAT1, STAT6, TCF7L2, TFDP1, TOX2, TTF1, UBTF

Column: 12872_2021_2246_MOESM8_ESM.xlsx-annotation_total-Gene
Caption: 0.1% methanol. Next, we separated one-third of the volume of the peptides on a C1**8**  Additional file 8: Raw TFRE data. Raw proteome-scale profiling data
Genes (2168): AAAS, AATF, ABCC1, ABCD1, ABCD3, ABCE1, ABCF1, ABCF2, ABCF3, ABI1, ABI3BP, ABLIM1, ABLIM3, ACACA, ACADVL, ACAT1, ACIN1, ACLY, ACOT7, ACOT9, ACSL3, ACSL4, ACTB, ACTBL2, ACTC1, ACTG1, ACTL6A, ACTN1, ACTN4, ACTR1A, ACTR1B, ACTR2, ACTR3, ACTR8, ADAR, ADRM1, AEBP1, AFAP1, AFF4, AFG3L2, AGK, AGO1, AGO2, AGPAT5, AGRN, AHCTF1, AHCY, AHDC1, AHNAK, AHR, AHRR, AHSA1, AIFM1, AIMP1, AIMP2, AK1, AKAP12, AKAP17A, AKAP8, AKAP8L, AKT1, ALB, ALDH18A1, ALDH3A2, ALDOA, ALDOC, ALX1, ALYREF, ANGPT2, ANO10, ANXA1, ANXA11, ANXA2, ANXA5, ANXA6, ANXA7, AP1B1, AP1G1, AP1M1, AP2A1, AP2A2, AP2B1, AP2M1, AP2S1, AP3B1, AP3D1, AP3M1, AP3S1, APEX1, API5, APMAP, APOBEC3C, APOC3, APOL2, APOOL, APTX, AQR, ARAF, ARAP3, ARCN1, ARF1, ARF4, ARF5, ARF6, ARFGEF1, ARFGEF2, ARG1, ARGLU1, ARHGAP1, ARHGAP10, ARHGAP17, ARHGAP18, ARHGAP26, ARHGAP29, ARHGDIA, ARHGDIB, ARHGEF1, ARHGEF10, ARHGEF15, ARHGEF17, ARHGEF2, ARHGEF28, ARHGEF38, ARID1A, ARL1, ARL6IP5, ARL8B, ARMC6, ARMCX1, ARMCX2, ARNT, ARPC1A, ARPC1B, ARPC2, ARPC3, ARPC4, ARPC5, ARPC5L, ASAP2, ASCC1, ASCC2, ASCC3, ASH2L, ASMTL, ASPH, ATAD3A, ATAD3B, ATF1, ATF2, ATF3, ATF7, ATL3, ATP13A1, ATP13A2, ATP1A1, ATP2A2, ATP5F1A, ATP5F1B, ATP5F1C, ATP5MF, ATP5MG, ATP5MK, ATP5PB, ATP5PO, ATP6V0A1, ATP6V0D1, ATP6V0D2, ATP6V1A, ATP6V1B2, ATP6V1C1, ATP6V1D, ATP6V1H, ATRX, ATXN10, ATXN2L, BACC1, BAG2, BAG6, BANF1, BASP1, BAZ1A, BAZ1B, BAZ2A, BAZ2B, BCAP29, BCAP31, BCAS2, BCKDK, BCLAF1, BID, BIRC7, BLM, BLMH, BMAL1, BMS1, BMX, BOD1L1, BOP1, BRI3BP, BRIX1, BRK1, BST2, BTF3, BTF3L4, BUB3, BYSL, BZW1, C12orf43, C8orf33, CACYBP, CAD, CALD1, CALM3, CALML5, CAND1, CANX, CAP1, CAPG, CAPN1, CAPN2, CAPN5, CAPNS1, CAPRIN1, CAPZA1, CAPZA2, CAPZB, CARS1, CASP14, CAST, CAT, CAV1, CAV2, CAVIN1, CAVIN2, CAVIN3, CBFB, CBX3, CCAR1, CCAR2, CCDC106, CCDC124, CCDC127, CCDC137, CCDC47, CCDC86, CCDC88A, CCN1, CCN2, CCPG1, CCT2, CCT3, CCT4, CCT5, CCT6A, CCT7, CCT8, CD44, CDC37, CDC42, CDC42BPA, CDC42BPB, CDC5L, CDC73, CDK17, CDKN2AIP, CDSN, CEACAM18, CEBPG, CEBPZ, CELF1, CENPB, CENPF, CENPV, CEP152, CETN2, CFAP20, CFL1, CHAF1A, CHAF1B, CHAMP1, CHCHD3, CHD1, CHD1L, CHD2, CHD3, CHD4, CHD7, CHD9, CHERP, CHID1, CHLSN, CHMP1A, CHMP2A, CHMP3, CHMP4B, CHPF2, CHTOP, CIAPIN1, CIRBP, CISD1, CISD2, CKAP4, CKAP5, CLASP1, CLIC1, CLIC4, CLOCK, CLTC, CMAS, CNN2, CNOT1, CNP, COIL, COL18A1, COL1A1, COL1A2, COL4A2, COL5A1, COL5A2, COLGALT1, COPA, COPB1, COPB2, COPE, COPG1, COPG2, COPS4, COPZ1, CORO1B, CORO1C, CORO2A, CORO2B, CORO7, COX4I1, CP, CPQ, CPSF7, CPT1A, CRAT, CRCP, CREB1, CREB3L2, CREM, CRIP2, CRNKL1, CROCC, CSDE1, CSE1L, CSNK1A1, CSNK1D, CSRP1, CSTB, CTC1, CTCF, CTNNA1, CTNNA2, CTNNB1, CTNND1, CTPS1, CTSB, CTSD, CTTN, CUL1, CUL2, CUL3, CUL4A, CUL4B, CUL5, CUX1, CYB5R1, CYB5R3, CYC1, CYFIP1, DAB2, DAB2IP, DAD1, DAPK3, DARS1, DAZAP1, DBN1, DBT, DCAF13, DCD, DCTN1, DCTN4, DDB1, DDB2, DDOST, DDX1, DDX10, DDX17, DDX18, DDX19A, DDX19B, DDX20, DDX21, DDX23, DDX24, DDX27, DDX31, DDX39B, DDX3X, DDX41, DDX46, DDX47, DDX49, DDX5, DDX50, DDX51, DDX52, DDX54, DDX55, DDX56, DDX6, DDX60, DDX60L, DECR1, DECR2, DEK, DENND4C, DENR, DES, DGKA, DHCR7, DHRS7B, DHX15, DHX29, DHX30, DHX36, DHX37, DHX8, DHX9, DIAPH1, DIAPH2, DIMT1, DKC1, DLAT, DLST, DNAH11, DNAH8, DNAJA1, DNAJA2, DNAJA3, DNAJB1, DNAJB11, DNAJB4, DNAJB9, DNAJC10, DNAJC11, DNAJC13, DNAJC16, DNAJC28, DNAJC9, DNASE1L1, DNM1L, DNM2, DNMBP, DNMT1, DNTTIP1, DNTTIP2, DOCK1, DOCK10, DOCK4, DOCK9, DPF2, DPM1, DPP4, DPY19L1, DPY30, DPYSL2, DR1, DRAP1, DRG1, DRG2, DSC1, DSG1, DSP, DST, DSTN, DTD1, DTX3L, DYNC1H1, DYNC1I2, DYNC1LI1, DYNC1LI2, DYNLL2, DYNLT1, DYSF, E2F3, E2F4, EBNA1BP2, ECI2, ECM1, ECPAS, EDC4, EDF1, EEA1, EEF1A1, EEF1B2, EEF1D, EEF1E1, EEF1G, EEF2, EFHD2, EFL1, EFTUD2, EHD1, EHD2, EHD4, EI24, EIF1, EIF2A, EIF2AK2, EIF2B2, EIF2B4, EIF2D, EIF2S1, EIF2S2, EIF2S3, EIF3A, EIF3B, EIF3C, EIF3E, EIF3F, EIF3G, EIF3H, EIF3I, EIF3K, EIF3L, EIF3M, EIF4A1, EIF4A3, EIF4G1, EIF4G2, EIF4H, EIF5A, EIF5B, EIF6, ELAVL1, ELF1, ELF2, ELK3, ELMO2, ELOVL1, ELOVL5, EMC1, EMC10, EMC2, EMC3, EMC7, EMD, EMG1, ENAH, ENG, ENO1, EPB41, EPB41L2, EPB41L3, EPB41L5, EPHA2, EPRS1, ERBIN, ERCC2, ERCC3, ERCC4, ERCC6, ERF, ERG, ERGIC1, ERH, ERI1, ERLIN1, ERLIN2, ESRRA, ESYT1, ETF1, ETFA, ETV6, EWSR1, EXOC1, EXOC2, EXOC3, EXOC4, EXOC5, EXOC6B, EXOC7, EXOC8, EXOSC10, EXOSC2, EXOSC4, EXOSC6, EXOSC8, EZR, FAH, FAM120A, FAM162A, FAR1, FAR2, FARP1, FARSA, FARSB, FASN, FBH1, FBL, FBLL1, FBXO28, FBXO30, FBXO7, FEN1, FER, FERMT2, FERMT3, FHIP2A, FHL2, FHOD1, FKBP10, FKBP11, FKBP3, FLG, FLG2, FLI1, FLII, FLNA, FLNB, FLNC, FLOT1, FLOT2, FMNL2, FMNL3, FN1, FNBP1L, FNDC3A, FNDC3B, FOCAD, FOSB, FOSL1, FOSL2, FOXC2, FOXF1, FOXJ2, FOXJ3, FOXK1, FOXK2, FOXO1, FOXP1, FRMD6, FRYL, FSAF1, FTSJ3, FUBP1, FUBP3, FUS, FXR1, G3BP1, G3BP2, G6PD, GABPA, GABPB1, GAK, GANAB, GAPDH, GAR1, GART, GATA6, GBF1, GBP1, GBP2, GCC2, GCN1, GDF15, GEMIN4, GET4, GFPT1, GFPT2, GIMAP1, GIMAP4, GIPC1, GIT1, GJA1, GLCE, GLG1, GLIPR2, GLRX3, GLYR1, GMIP, GNA14, GNAI2, GNAS, GNB4, GNG12, GNL1, GNL2, GNL3, GOLGB1, GOLPH3L, GOLT1B, GPATCH4, GPN1, GPX1, GPX4, GPX8, GRB10, GRB14, GRK4, GRK5, GSDMA, GSDMD, GSDME, GSN, GSPT1, GSPT2, GSTK1, GSTM3, GSTP1, GTF2B, GTF2E2, GTF2H4, GTF2I, GTF3C1, GTF3C2, GTF3C3, GTF3C4, GTF3C5, GTPBP4, GULP1, H1-0, H1-1, H1-10, H1-2, H1-3, H1-4, H1-5, H2AC1, H2AC14, H2AZ2, H2BC13, H3-3A, H4C1, HACD3, HACL2, HADHA, HADHB, HAL, HARS1, HBB, HBS1L, HCFC1, HCFC2, HDAC2, HDGF, HDGFL3, HDLBP, HEATR1, HECTD3, HELZ2, HERC4, HHIP, HIGD1A, HIVEP2, HLTF, HM13, HMCES, HMG20A, HMG20B, HMGA1, HMGA2, HMGB1, HMGB2, HMGB3, HMGN1, HMGN3, HMGXB4, HMOX1, HMOX2, HNRNPA0, HNRNPA1, HNRNPA2B1, HNRNPA3, HNRNPAB, HNRNPC, HNRNPD, HNRNPDL, HNRNPF, HNRNPH1, HNRNPH2, HNRNPH3, HNRNPK, HNRNPL, HNRNPLL, HNRNPM, HNRNPR, HNRNPU, HNRNPUL1, HNRNPUL2, HOXA5, HOXA9, HOXB4, HOXD8, HP1BP3, HPSE, HRNR, HS2ST1, HSBP1, HSD17B12, HSD17B4, HSDL2, HSP90AA1, HSP90AB1, HSP90B1, HSPA12B, HSPA4, HSPA5, HSPA6, HSPA8, HSPA9, HSPB1, HSPD1, HSPG2, HUWE1, HYOU1, IARS1, ICAM1, IDH2, IFI16, IFIH1, IFIT1, IFIT5, IGF2BP1, IGF2BP2, IGF2BP3, IGFBP7, IGHMBP2, IGSF10, IK, IKBIP, IKBKB, IL4I1, ILF2, ILF3, ILK, IMMT, IMP3, IMP4, IMPDH2, INF2, INO80, INO80C, INTS1, INTS15, INTS3, IPO4, IPO5, IPO7, IPO9, IQGAP1, IRAK2, IRF1, IRF2, ISG15, ISG20L2, ITGA5, ITPR2, ITPR3, ITPRID2, IWS1, JAK1, JRKL, JUN, JUNB, JUND, JUP, KARS1, KAT6A, KAT6B, KAT7, KCMF1, KCTD12, KDELR1, KDM2A, KHDRBS1, KHSRP, KIAA2013, KIDINS220, KIF13B, KIF2A, KIF5B, KLC1, KMT2A, KNOP1, KPNA1, KPNA2, KPNA3, KPNA4, KPNB1, KPRP, KRAS, KRR1, KRT1, KRT10, KRT16, KRT17, KRT18, KRT19, KRT2, KRT3, KRT33B, KRT4, KRT40, KRT5, KRT6A, KRT6C, KRT73, KRT77, KRT78, KRT84, KRT9, KRTCAP2, KTN1, LACTB, LARP1, LARS1, LAS1L, LASP1, LBR, LCOR, LDHA, LDHB, LDLRAP1, LEMD2, LEMD3, LETM1, LGALS1, LGALS7, LGALS8, LGALS9, LIG3, LIMA1, LIMS4, LLPH, LMAN1, LMF2, LMNA, LMNB1, LMNB2, LMO7, LOC102724594, LOXL2, LPCAT1, LRPPRC, LRRC1, LRRC40, LRRC47, LRRC57, LRRC59, LRRC8A, LRRC8C, LRRFIP1, LRRFIP2, LRSAM1, LTN1, LUC7L, LUC7L2, LUC7L3, LUZP1, LYAR, LYPLA2, LYZ, MACF1, MACROH2A1, MAFF, MAFG, MAFK, MAGED2, MAGOHB, MAGT1, MAK16, MAP1A, MAP1B, MAP1S, MAP2K1, MAP2K2, MAP2K3, MAP3K11, MAP4, MAP4K4, MAP4K5, MAP7D1, MAPK1, MAPRE1, MAPRE2, MARCKS, MARCKSL1, MARVELD1, MATR3, MAX, MBD1, MBD2, MBOAT7, MCAM, MCM3AP, MCRS1, MCTS1, MDC1, MDN1, MECP2, MEF2D, MEST, METAP1, METAP2, MGA, MGAM, MGAM2, MGST1, MGST2, MGST3, MICOS13, MICU1, MICU2, MIDEAS, MINK1, MKI67, MLEC, MMAA, MMP14, MMRN1, MMRN2, MMS19, MNT, MOGS, MORF4L1, MOV10, MPG, MPHOSPH10, MPHOSPH8, MPRIP, MRPS27, MRPS5, MRRF, MRTO4, MSH2, MSH3, MSH6, MSI2, MSN, MT-CO2, MT-ND2, MT-ND4, MT-ND5, MTA2, MTA3, MTARC2, MTCH1, MTCH2, MTDH, MTERF1, MTG1, MTHFD1L, MTNAP1, MTOR, MTREX, MTX2, MVP, MX1, MX2, MYADM, MYBBP1A, MYC, MYCBP2, MYD88, MYEF2, MYH10, MYH11, MYH14, MYH2, MYH9, MYL1, MYL12A, MYL12B, MYL6, MYL6B, MYL9, MYO10, MYO18A, MYO19, MYO1B, MYO1C, MYO1D, MYO1E, MYO5A, MYO5C, MYO6, MYO9B, MYOF, MYPOP, NAA15, NABP2, NACA, NACC1, NACC2, NAMPT, NAP1L1, NAPA, NARS1, NAT10, NBAS, NBEAL2, NBR1, NCAPG2, NCCRP1, NCKAP1, NDUFA10, NDUFA12, NDUFA13, NDUFA5, NDUFA6, NDUFA7, NDUFA9, NDUFB1, NDUFB10, NDUFB11, NDUFB4, NDUFB5, NDUFB6, NDUFB7, NDUFB8, NDUFB9, NDUFS1, NDUFS2, NDUFS3, NDUFS5, NDUFS7, NDUFS8, NDUFV2, NECAP2, NEDD8, NEIL2, NEK7, NES, NEXN, NF2, NFAT5, NFATC1, NFATC2, NFATC3, NFATC4, NFE2L1, NFE2L2, NFIA, NFIB, NFIC, NFIL3, NFIX, NFKB1, NFKB2, NFRKB, NFYA, NFYC, NGDN, NHP2, NIBAN2, NIFK, NIPSNAP1, NIPSNAP2, NKRF, NMNAT1, NMT1, NNMT, NOC2L, NOC3L, NOC4L, NOL10, NOL11, NOL12, NOL6, NOL7, NOL9, NOLC1, NOM1, NONO, NOP10, NOP14, NOP16, NOP2, NOP53, NOP56, NOP58, NOP9, NOTCH1, NOVA2, NPM1, NR2C1, NR2C2, NR2F1, NR2F2, NRF1, NSA2, NSD1, NSD3, NSUN2, NSUN5, NT5E, NTHL1, NTPCR, NUCLEOLIN, NUDC, NUDT21, NUMA1, NUMB, NUP107, NUP133, NUP155, NUP160, NUP188, NUP205, NUP85, NUP93, NUS1, NXF1, OAS2, OAS3, OASL, OCIAD2, OLA1, OPA1, OSBPL8, OTUB1, OXSR1, P4HB, PA2G4, PABPC1, PABPC4, PACSIN2, PAFAH1B2, PAICS, PAK1IP1, PAK2, PAK4, PALLD, PALM2AKAP2, PAM16, PAPSS2, PARP1, PARP14, PARP2, PARP9, PARVA, PARVB, PAWR, PBX2, PCBP1, PCBP2, PCF11, PCID2, PCM1, PCYT1A, PDCD11, PDCD6IP, PDE2A, PDE4DIP, PDHB, PDIA5, PDIA6, PDLIM4, PDLIM5, PDLIM7, PDPK1, PDS5A, PDS5B, PECAM1, PELP1, PES1, PEX11B, PEX14, PEX16, PFKL, PFKM, PFKP, PFN1, PGAM1, PGAM5, PGD, PHB1, PHB2, PHF14, PHF2, PHF6, PHIP, PHLDB3, PI4KA, PICALM, PIEZO1, PIGS, PIGU, PIK3C2A, PIK3C3, PIN4, PIP, PIP4K2A, PIP5K1A, PITPNA, PJA2, PKM, PKN1, PKN2, PKP1, PLCB1, PLCB3, PLD1, PLEC, PLEK, PLEKHO1, PLGRKT, PLOD2, PLPP3, PLRG1, PLS3, PML, PMVK, PNKP, PNN, PNO1, PNPLA6, POGLUT1, POGZ, POLB, POLDIP3, POLG, POLG2, POLL, POLR1A, POLR1B, POLR1C, POLR1D, POLR1E, POLR1F, POLR1G, POLR2A, POLR2B, POLR2E, POLR2H, POLR2L, POLR3A, POLR3B, POLR3C, POLR3D, POLR3E, POLR3H, POM121, POM121C, PON2, POP1, POTEE, POU2F1, PPA1, PPAN, PPFIBP1, PPIA, PPIB, PPM1F, PPM1G, PPME1, PPP1CB, PPP1R10, PPP1R12A, PPP1R18, PPP1R7, PPP2R1A, PPP2R1B, PPP2R2A, PPP4R1, PRDX1, PRDX2, PRDX5, PRDX6, PRKACB, PRKAG1, PRKAR1A, PRKAR2A, PRKAR2B, PRKDC, PRKRA, PRMT1, PRP4K, PRPF19, PRPF3, PRPF40A, PRPF6, PRPF8, PRPS1, PRR12, PRRC2B, PRRC2C, PRSS21, PRSS23, PRSS3, PRXL2A, PSIP1, PSMC1, PSMC2, PSMC3, PSMC4, PSMC5, PSMC6, PSMD1, PSMD11, PSMD12, PSMD13, PSMD14, PSMD2, PSMD3, PSMD5, PSMD6, PSMD7, PSMD8, PSME2, PSME3, PSMF1, PSPC1, PSTPIP2, PTBP1, PTBP3, PTDSS1, PTGES3, PTGS1, PTP4A1, PTPMT1, PTPN1, PTPN12, PTPN23, PTPRQ, PTRH1, PTRH2, PUF60, PUM3, PURA, PURB, PWP2, PXDN, PXMP4, PXN, PYCR1, PYCR2, QKI, QPCTL, RAB10, RAB11A, RAB11FIP3, RAB13, RAB14, RAB18, RAB1A, RAB1B, RAB21, RAB2A, RAB32, RAB34, RAB35, RAB3B, RAB3GAP2, RAB5A, RAB5B, RAB5C, RAB6A, RAB7A, RAB8B, RABGAP1, RAC1, RAD23B, RAD50, RAE1, RAI1, RAI14, RALA, RALY, RAN, RANBP2, RANGAP1, RAP1B, RAP2C, RARB, RARS1, RASA1, RASIP1, RB1, RBBP5, RBBP6, RBM14, RBM15, RBM19, RBM25, RBM26, RBM28, RBM3, RBM34, RBM39, RBM4, RBM42, RBM45, RBM4B, RBM8A, RBMS1, RBMS2, RBMS3, RBMX, RBPJ, RBX1, RCC1, RCC2, RCL1, RCN1, RCN2, RCN3, RECQL, RELA, RER1, RFC1, RFC2, RFC3, RFC4, RFC5, RFTN1, RFX1, RFX2, RFX5, RFX7, RFXANK, RFXAP, RHEB, RHOA, RHOC, RHOG, RHOT2, RIC8A, RIF1, RIGI, RIOX1, RIPK2, RIPOR1, RNASEH1, RNF121, RNF213, RNH1, RNPS1, ROCK2, RPA1, RPA2, RPA3, RPF1, RPF2, RPL10, RPL10A, RPL11, RPL12, RPL13, RPL13A, RPL14, RPL15, RPL17, RPL18, RPL18A, RPL19, RPL21, RPL22, RPL22L1, RPL23, RPL23A, RPL24, RPL26, RPL26L1, RPL27, RPL27A, RPL28, RPL29, RPL3, RPL30, RPL31, RPL32, RPL34, RPL35, RPL35A, RPL36, RPL36AL, RPL37A, RPL38, RPL4, RPL5, RPL6, RPL7, RPL7A, RPL7L1, RPL8, RPL9, RPLP0, RPLP1, RPLP2, RPN1, RPN2, RPS10, RPS11, RPS12, RPS13, RPS14, RPS15, RPS15A, RPS16, RPS17, RPS18, RPS19, RPS19BP1, RPS2, RPS20, RPS21, RPS23, RPS24, RPS25, RPS26, RPS27, RPS27L, RPS3, RPS3A, RPS4X, RPS5, RPS6, RPS6KA3, RPS7, RPS8, RPS9, RPSA, RRAGA, RRAGC, RRAS, RRAS2, RRBP1, RRM1, RRP1, RRP12, RRP15, RRP1B, RRP7A, RRP8, RRP9, RRS1, RSL1D1, RSL24D1, RSU1, RTCA, RTCB, RTN4, RTRAF, RUNX1, RUVBL1, RUVBL2, RXRA, RXRB, S100A10, S100A11, S100A13, S100A16, S100A9, SAFB, SAFB2, SAMD1, SAMD9, SAMHD1, SAMM50, SAP18, SAR1A, SAR1B, SARNP, SART1, SCAF1, SCARB2, SCCPDH, SCYL1, SCYL2, SDAD1, SDCBP, SDCBP2, SEC11A, SEC13, SEC16A, SEC22B, SEC23A, SEC23IP, SEC24A, SEC24C, SEC24D, SEC31A, SEC61A1, SEC61B, SEC61G, SELENOH, SENP3, SEPTIN10, SEPTIN11, SEPTIN7, SEPTIN9, SERBP1, SERF2, SERINC1, SERPINB12, SERPINB9, SERPINE1, SERPINH1, SF1, SF3A1, SF3B1, SF3B2, SF3B3, SF3B4, SF3B5, SF3B6, SFPQ, SFXN3, SGPL1, SH3BP4, SH3GL1, SH3PXD2B, SHANK3, SHMT2, SKIC2, SKIC3, SKIC8, SKP1, SLC16A1, SLC16A3, SLC25A1, SLC25A11, SLC25A12, SLC25A13, SLC25A22, SLC25A3, SLC25A4, SLC25A5, SLC25A6, SLC35B2, SLC38A2, SLC39A7, SLC4A7, SLC75A1, SLFN5, SLIRP, SLK, SLTM, SMAD3, SMAD5, SMARCA1, SMARCA4, SMARCA5, SMARCAL1, SMARCB1, SMARCC1, SMARCC2, SMARCD2, SMARCE1, SMC1A, SMC3, SMCHD1, SMG9, SMPD4, SMTN, SMU1, SMURF2, SNAP23, SND1, SNRNP200, SNRNP40, SNRNP70, SNRPA, SNRPA1, SNRPB2, SNRPC, SNRPD1, SNRPD2, SNRPD3, SNRPF, SNRPN, SNTB2, SNU13, SNX18, SNX2, SNX3, SNX6, SNX8, SNX9, SON, SOX17, SOX4, SP100, SP110, SP140L, SP3, SPART, SPATA25, SPATS2L, SPCS1, SPCS2, SPCS3, SPECC1L, SPEN, SPR, SPRED1, SPTAN1, SPTBN1, SPTBN2, SPTBN5, SPTLC1, SPTLC2, SPTY2D1, SQOR, SQSTM1, SRBD1, SRCAP, SRF, SRP14, SRP19, SRP54, SRP68, SRP72, SRP9, SRPK1, SRPRA, SRPRB, SRPX, SRPX2, SRRM1, SRRM2, SRSF1, SRSF11, SRSF12, SRSF2, SRSF3, SRSF6, SRSF7, SSB, SSBP1, SSR1, SSR3, SSR4, SSRP1, STAB1, STAG2, STAT1, STAT2, STAT3, STAT6, STAU1, STAU2, STK10, STK25, STK39, STOM, STOML2, STON2, STRAP, STT3A, STT3B, STX12, STX4, STX5, SUB1, SUCLA2, SUGP2, SULT1B1, SUN1, SUN2, SUPT16H, SUPT5H, SURF4, SURF6, SVIL, SWAP70, SYNCRIP, SYNE1, TAF15, TAF3, TAF6, TAGLN, TAGLN2, TAOK1, TAOK2, TAOK3, TAP1, TARDBP, TARS1, TBC1D10B, TBK1, TBL2, TBL3, TBX3, TCAF2, TCERG1, TCF12, TCF20, TCF4, TCF7L2, TCOF1, TCP1, TEAD1, TECR, TEFM, TELO2, TENM3, TERF2, TEX10, TFAM, TFAP4, TFB1M, TFCP2, TFDP1, TFEB, TFG, TFRC, TGFBI, TGM2, TGM3, THBS1, THOC2, THOC5, THRAP3, THYN1, TIA1, TIAL1, TIGD2, TIMM23, TIMM50, TIMP3, TINAGL1, TJP1, TJP2, TLN1, TM9SF2, TMA16, TMA7, TMCO1, TMEM109, TMEM14C, TMEM201, TMEM205, TMEM209, TMEM237, TMEM33, TMEM43, TMOD2, TMOD3, TMPO, TMTC3, TMX3, TNIP1, TNPO1, TOM1, TOM1L2, TOMM20, TOMM22, TOMM40, TOP1, TOP2A, TOP2B, TOP3A, TOR1AIP1, TOR4A, TOX, TOX2, TOX3, TP53BP1, TPI1, TPM1, TPM3, TPM4, TPP1, TPR, TRA2A, TRA2B, TRAF1, TRAM1, TRAM2, TRAP1, TREX1, TRIM22, TRIM25, TRIM28, TRIO, TRIOBP, TRIP12, TRIP13, TRIP4, TRIP6, TRIR, TRMT1L, TRPM4, TRPV2, TRRAP, TSG101, TSLIG3A, TSLIG3B, TSPO, TSPYL1, TSPYL2, TTF1, TTF2, TUBA1A, TUBA1C, TUBA4A, TUBAL3, TUBB, TUBB2A, TUBB3, TUBB4B, TUBB6, TUBG1, TUBGCP2, TUFM, TWF1, TWF2, TXLNA, TXN, TXNDC5, U2AF2, U2SURP, UACA, UBA1, UBA5, UBA52, UBA6, UBAP2L, UBE2L3, UBE2M, UBE2N, UBE2V2, UBE2Z, UBE3C, UBN1, UBP1, UBR4, UBTF, UBXN1, UBXN4, UCHL1, UCHL3, UCHL5, UFL1, UGDH, UGGT1, UGP2, UHRF1, UHRF2, UMPS, UNC45A, UPF1, UQCR10, UQCRC2, URB1, URB2, USF1, USF2, USO1, USP14, USP39, USP5, USP9X, UTP11, UTP14A, UTP15, UTP18, UTP20, UTP23, UTP3, UTP4, UTP6, UTRN, VAMP3, VAPA, VAPB, VARS1, VASP, VAT1, VCL, VCP, VDAC1, VDAC2, VDAC3, VIM, VNN1, VNN2, VPS13A, VPS13C, VPS18, VPS33A, VPS33B, VPS35, VPS35L, VPS4A, VPS51, VRK1, VRK2, VRK3, VWF, WARS1, WASF2, WASHC4, WASHC5, WBP11, WDR1, WDR12, WDR18, WDR3, WDR36, WDR43, WDR46, WDR5, WDR74, WDR75, WDR76, WIZ, WRN, XAB2, XBP1, XPA, XPC, XPO1, XPO5, XRCC1, XRCC5, XRCC6, YBX1, YBX3, YES1, YKT6, YTHDC1, YTHDC2, YTHDF1, YWHAB, YWHAE, YWHAG, YWHAH, YWHAQ, YWHAZ, YY1, ZBTB17, ZBTB4, ZC3H11A, ZC3H7A, ZC3H7B, ZC3HAV1, ZCCHC17, ZCCHC3, ZDHHC13, ZFC3H1, ZFHX3, ZFHX4, ZFR, ZHX1, ZMPSTE24, ZMYND11, ZNF185, ZNF207, ZNF280C, ZNF326, ZNF512, ZNF512B, ZNF638, ZNF800, ZNFX1, ZNG1A, ZNHIT6, ZW10, ZYX, ZZEF1

Column: 12872_2021_2246_MOESM8_ESM.xlsx-TF-Gene; 12872_2021_2246_MOESM8_ESM.xlsx-TF-Gene_1
Caption: 0.1% methanol. Next, we separated one-third of the volume of the peptides on a C1**8**  Additional file 8: Raw TFRE data. Raw proteome-scale profiling data
Genes (173): AEBP1, AHCTF1, AHR, AHRR, ALX1, ARID1A, ARNT, ATF1, ATF2, ATF3, ATF7, BAZ2A, BAZ2B, BMAL1, BZW1, CBFB, CDC5L, CEBPG, CEBPZ, CHD7, CLOCK, CREB1, CREB3L2, CREM, CSDE1, CTCF, CUX1, DR1, DRAP1, E2F3, E2F4, ELF1, ELF2, ELK3, ERF, ERG, ESRRA, ETV6, FLI1, FOSB, FOSL1, FOSL2, FOXC2, FOXF1, FOXJ2, FOXJ3, FOXK1, FOXK2, FOXO1, FOXP1, GABPA, GATA6, HIVEP2, HMG20A, HMG20B, HMGA1, HMGA2, HMGB1, HMGB2, HMGB3, HMGN1, HMGN3, HMGXB4, HOXA5, HOXA9, HOXB4, HOXD8, IRF1, IRF2, JUN, JUNB, JUND, MAFF, MAFG, MAFK, MAX, MEF2D, MGA, MNT, MTA2, MTA3, MYC, NFAT5, NFATC1, NFATC2, NFATC3, NFATC4, NFE2L1, NFE2L2, NFIA, NFIB, NFIC, NFIL3, NFIX, NFKB1, NFKB2, NFRKB, NFYA, NFYC, NOC3L, NOC4L, NOTCH1, NR2C1, NR2C2, NR2F1, NR2F2, NRF1, PBX2, PDS5B, POU2F1, PRR12, RARB, RB1, RBPJ, RELA, RFX1, RFX2, RFX5, RFX7, RFXANK, RUNX1, RXRA, RXRB, SMAD3, SMAD5, SMARCA1, SMARCA5, SMARCC1, SMARCC2, SMARCE1, SOX17, SOX4, SP3, SRF, SSRP1, STAT1, STAT2, STAT3, STAT6, TBX3, TCF12, TCF20, TCF4, TCF7L2, TEAD1, TERF2, TFAM, TFAP4, TFCP2, TFDP1, TFEB, TOX, TOX2, TOX3, TTF1, UBP1, UBTF, USF1, USF2, WIZ, XBP1, YBX1, YY1, ZBTB17, ZDHHC13, ZFHX3, ZFHX4, ZHX1, ZNF207, ZNF280C, ZNF512, ZNF512B, ZNF800

Column: 12872_2021_2246_MOESM8_ESM.xlsx-cluster1-3_heatmap-T_T_Gene; 12872_2021_2246_MOESM8_ESM.xlsx-cluster1-3_heatmap-T_Gene; 12872_2021_2246_MOESM8_ESM.xlsx-cluster1-3_heatmap-Gene
Caption: 0.1% methanol. Next, we separated one-third of the volume of the peptides on a C1**8**  Additional file 8: Raw TFRE data. Raw proteome-scale profiling data
Genes (42): AEBP1, AHR, ALX1, ARID1A, ATF3, ATF7, CBFB, E2F4, ELF2, ELK3, FLI1, FOSL1, FOXO1, FOXP1, GATA6, HMGB1, HMGB2, HMGB3, HOXA5, HOXA9, HOXB4, HOXD8, JUN, MGA, NFATC1, NFE2L1, NFKB2, NR2F1, PBX2, RARB, RBPJ, RELA, RFX5, RXRA, STAT1, STAT6, TCF7L2, TFDP1, TOX2, TTF1, UBTF, XBP1

Column: 12872_2021_2246_MOESM8_ESM.xlsx-pathway_enrichment_analysis_2-Genes
Caption: 0.1% methanol. Next, we separated one-third of the volume of the peptides on a C1**8**  Additional file 8: Raw TFRE data. Raw proteome-scale profiling data
Genes (13): ATF3, E2F4, GATA6, HMGB1, HOXB4, JUN, MAFG, MAX, NFATC2, RELA, STAT6, UBTF, XBP1

Column: 12872_2021_2246_MOESM8_ESM.xlsx-pathway_enrichment_analysis_2-Unnamed_6
Caption: 0.1% methanol. Next, we separated one-third of the volume of the peptides on a C1**8**  Additional file 8: Raw TFRE data. Raw proteome-scale profiling data
Genes (15): FLI1, FOXO1, HMGB2, JUN, JUNB, MAFF, NFATC1, NFATC2, NFKB2, RBPJ, RELA, STAT1, TFDP1, TTF1, XBP1

Column: 12872_2021_2246_MOESM8_ESM.xlsx-pathway_enrichment_analysis_2-Unnamed_7
Caption: 0.1% methanol. Next, we separated one-third of the volume of the peptides on a C1**8**  Additional file 8: Raw TFRE data. Raw proteome-scale profiling data
Genes (12): FOSL1, GATA6, JUN, JUNB, NFATC1, NFATC2, NFKB2, RARB, RELA, STAT1, TCF7L2, TFDP1

Column: 12872_2021_2246_MOESM8_ESM.xlsx-pathway_enrichment_analysis_2-Unnamed_8
Caption: 0.1% methanol. Next, we separated one-third of the volume of the peptides on a C1**8**  Additional file 8: Raw TFRE data. Raw proteome-scale profiling data
Genes (9): FOXO1, HMG20B, JUN, NFATC1, NFATC2, NFKB2, RBPJ, STAT1, TCF7L2

Column: 12872_2021_2246_MOESM7_ESM.xlsx-Sheet1-Transcription_Factors
Caption: (red dots) and 5 TFs were downregulated (blue dots). Finally, 33 TFs (Additional file **7**)  Additional file 7: Table S4 TFRE results. Significantly different transcription factors between group 2 and the control group met the selection criteria of both a P value <0.05 and a fold change >2
Genes (33): AEBP1, AHR, ALX1, ARID1A, ATF3, ATF7, CBFB, E2F4, ELK3, FLI1, FOSL1, FOXP1, HMGB1, HOXA5, HOXA9, HOXB4, HOXD8, JUN, JUNB, MAX, NFAT5, NFE2L1, NOC3L, NR2F1, PBX2, RARB, RBPJ, STAT1, STAT6, TFDP1, TOX2, TTF1, XBP1
